Paper: PMC4712930
Source: Rummagene, which extracts columns of genes from supplementary tables. Genes are given as human symbols even where the study used another organism, and not in the table's order.

Column: NIHMS695332-supplement-3.xlsx-T13_SNPs_for_Polygenic_Score-Unnamed_1
Genes (10): BDNF, FAIM2, FTO, GPRC5B, MAP2K5, MC4R, MTCH2, NEGR1, SEC16B, SH2B1
